Source: Rummagene, which extracts columns of genes from supplementary tables. Genes are given as human symbols even where the study used another organism, and not in the table's order.

Genes (9): ASF1A, CEP85L, GOPC, MAN1A1, MCM9, NUS1, PLN, ROS1, VGLL2
Column: CCR3-13-e70022.nxml-TABLE_4-Genes

Paper: PMC11710847
